Paper: PMC6180157
Source: Rummagene, which extracts columns of genes from supplementary tables. Genes are given as human symbols even where the study used another organism, and not in the table's order.

Column: fphar-09-01101.nxml--Gene
Caption: Table **2**  Hazard ratio (HR) and 95% confidence interval (95% CI) for 5-years disease-free survival (DFS) in the FL + OXA (n = 151), FL (n = 119), and pooled (n = 270) cohorts of stages II–III colorectal patients according to gene polymorphisms (SNPs)SMAD3FOXO3IFNGVEGFATGFBR1TGFBR2STAT5ASTAT5B
Genes (8): FOXO3 IFNG SMAD3 STAT5A STAT5B TGFBR1 TGFBR2 VEGFA
